Paper: PMC11312258
Source: Rummagene, which extracts columns of genes from supplementary tables. Genes are given as human symbols even where the study used another organism, and not in the table's order.

Column: foods-13-02343.nxml-Table_2-Primer
Genes (7): CAT, CYP27A1, CYP7A1, HMGCR, NR1H4, SOD1, SREBF2
